Paper: PMC4287518 (part 2 of 2)
Gene lists read by software from the paper's tables and supplementary files (Rummagene). Names were converted to human gene symbols, whatever the organism studied; row order is not kept.

Column: 12864_2014_Article_6781.pdf-7-Gene
Genes (19): ADH1C, AHSP, APCS, AQP9, C9, CRP, CYP2C8, CYP2E1, DLK1, EPB42, HBE1, HBM, HBZ, HSD17B6, MYL4, NFE2, NNMT, RHAG, SLC4A1

Column: 12864_2014_Article_6781.pdf-8-Gene_Locus
Genes (16): CEBPA, CYP3A5, DHRS2, DHRS7, FMO4, GPX7, GSTA4, GSTM1, GSTM3, GSTO2, GSTT1, MGST3, PON1, SLC19A1, SLC67A1, UGT1A1

Column: 12864_2014_6781_MOESM8_ESM.xlsx-Supplementary_Table6-HGNCName
Caption: number of samples with expression and genotype data = 171 yielded a total of 47,16**8**  Additional file 8: eQTL identified in liver at FDR 0.05. Information on the expression probe, SNP and details including significance of the effects is given in this table. (XLSX 7 MB)
Genes (562): ABCA5, ABCB9, ABHD10, ABHD12, ABTB3, ACCS, ACER3, ACOT2, ACTG1, ACTR5, ADAMTS20, ADAR, ADARB1, ADCY1, ADCY4, ADH1C, ADM2, ADRA1A, AFG2B, AFMID, AFP, AGMO, AIG1, AKIP1, AKR1C2, ALDH3A2, ALDH5A1, ALLC, ALPK1, AMDHD1, AMFR, ANAPC13, ANAPC4, ANKMY1, ANKRD10, ANXA10, ANXA13, ANXA5, AP1M1, ARHGAP10, ARHGAP33, ARHGEF37, ARHGEF7, ASAP3, ASCC3, ATG16L1, ATP13A1, ATP5IF1, ATP5PF, B3GLCT, BBS2, BCHE, BCR, BDH1, BLVRB, BORCS7, C1orf115, C8G, CADM1, CAMK2B, CAMSAP1, CASP7, CAV1, CBS, CC2D1B, CCDC25, CCL16, CD209, CD276, CD36, CDA, CDC16, CDH23, CDK12, CDK5RAP2, CDK6, CELSR2, CEP104, CEP192, CFAP91, CHEK2, CHRM3, CHRNA4, CHST15, CISD1, CLDN15, CLEC12A, CMTR2, CNDP2, CNIH4, CNTLN, CNTNAP2, COLEC11, COMMD10, COPS7A, COX10, CPB2, CPLX1, CPN2, CPNE1, CPT1A, CRIPT, CRYAA, CSTB, CTNNB1, CTSH, CTSW, CYB561D2, CYB5D2, CYP1B1, CYP2A13, CYP3A5, CYP4F12, DAAM1, DACT2, DBH, DCTD, DDX59, DECR2, DENND2D, DFFB, DHFR2, DHRS1, DHRS2, DMAP1, DMTN, DNAAF10, DNAAF5, DNAH6, DNMT3L, DNTTIP1, DOP1B, DRAM2, DTNA, DUSP14, DYNC2I1, ECHDC3, EFHD1, EIF2B2, EIF4E3, ELAVL3, EMC9, EML3, ENOSF1, ENPP1, EPHX2, EPSTI1, ERC2, ERGIC1, ERICH1, ERVK3-1, ETFDH, EXOC3L4, EXOSC6, EZR, F12, FAHD1, FAM149A, FBRSL1, FBXO28, FCRLB, FDX1, FDX2, FECH, FES, FMO4, FN3KRP, FOXRED1, FOXRED2, G3BP2, GAB2, GALC, GALK1, GAS2, GBA3, GBP3, GCC1, GCN1, GFM1, GFOD1, GIMAP5, GNAI3, GNLY, GOLGB1, GOLIM4, GPR180, GPR88, GPX7, GREM1, GRIN2D, GRM2, GRTP1, GSR, GSTA2, GSTA4, GSTO2, GSTT1, GSTZ1, GUF1, H2AJ, H2BC5, H6PD, HADHA, HIBCH, HMBOX1, HMBS, HMGN1, HNRNPH1, HSD17B13, HSD3B7, ICAM3, IDH2, IFT38, IL17RA, IL17RB, IL27, IMP4, INPP5E, INSR, INTS10, IQCB1, IRF2BPL, IRF5, ITGAD, ITIH3, ITIH4, ITPA, KANSL2, KCNB1, KCNJ16, KCNS3, KCNT1, KCTD15, KDELR3, KLHL27, LAPTM4B, LCLAT1, LDAH, LDHC, LEFTY1, LGALS1, LIAS, LIAT1, LIG3, LINGO4, LIPA, LIPC, LITAF, LMBR1, LONP1, LPA, LRRC61, LRRC8A, LRSAM1, LSM14A, LTBR, LTN1, LYRM4, LYSMD4, MAD2L1BP, MAG, MAN1C1, MAN2B2, MAPRE2, MASP1, MASP2, MAU2, MBL2, MBOAT1, MBOAT7, MBP, MCMBP, MDN1, MED16, MED4, MED8, METTL13, MGMT, MGST3, MIS18A, MKRN2, MMP11, MR1, MRPL39, MRPL41, MRPL42, MRPS7, MTO1, MTRR, MUC19, MXRA7, MYOM2, N4BP2, N4BP2L2, NAAA, NCKIPSD, NDFIP1, NDUFS5, NECTIN2, NELFB, NGEF, NHERF2, NME4, NME7, NOSIP, NPEPL1, NPHP4, NQO2, NR1I2, NRDE2, NRXN2, NSFL1C, NT5C3B, NT5E, NTN1, NTPCR, NUDT18, NUDT2, NUP43, NXN, OAF, OCEL1, OLFM2, OPRPN, OPTN, OR7D2, ORMDL1, OSBPL1A, OSBPL2, OSTF1, OSTM1, OTUD1, OXT, P2RX4, PAAF1, PAK2, PANX2, PAQR6, PAQR9, PARP9, PARVB, PCSK6, PDILT, PEX14, PEX6, PGAP3, PGAP6, PHF11, PHLDB3, PIGN, PIGP, PILRB, PKIB, PKN3, PLA2G2A, PLA2G4C, PLA2G6, PLAAT2, PLD1, PLEKHA7, PLG, PLGRKT, PLLP, PMPCA, PNPLA7, POGLUT1, POLDIP2, POLE4, POLR2J, POLR2L, PON1, PON2, PPIL3, PRMT6, PROZ, PRPF4, PRXL2A, PSMD5, PSMG1, PSRC1, PTER, PTPN12, PTPN6, PTS, PTTG1IP, PYROXD2, RAB26, RAB29, RAB2A, RAMP3, RANBP3L, RBM6, RGMB, RGS7, RNF10, RNF167, RNLS, RPL22L1, RPL8, RPS19BP1, RRP7A, RSL24D1, RSU1, RTL6, RYBP, S100A10, S100A13, SAAL1, SAMM50, SAR1B, SCAMP5, SCARA3, SCO1, SDCBP2, SDHAF4, SEPSECS, SETD9, SF3A3, SFXN2, SHC2, SHD, SHFL, SIPA1L2, SIRAL2, SIVA1, SLC12A8, SLC16A14, SLC17A1, SLC17A3, SLC17A4, SLC22A10, SLC25A13, SLC25A16, SLC25A37, SLC29A4, SLC2A8, SLC2A9, SLC35B3, SLC35D4, SLC35F5, SLC39A8, SLC3A1, SLC44A3, SLC46A3, SLC5A9, SLC6A12, SLC7A9, SLF1, SMG5, SMG7, SMIM19, SMIM24, SMYD4, SNAP29, SNU13, SORT1, SOX5, SOX6, SPART, SPATA20, SPG7, SPP1, SPRYD4, SPTLC3, ST3GAL5, STARD13, STAT6, STK32C, STOX2, STX2, SULT2A1, SUMF1, SUSD2, SYPL2, SYTL2, TATDN2, TBCK, TBL2, TCFL5, TDRD6, TFAM, TFB2M, TGDS, TGFA, TGOLN2, THEM4, THNSL2, TIGD5, TIMM10, TIMM22, TMC4, TMED4, TMEM116, TMEM147, TMEM176A, TMEM177, TMEM220, TMEM26, TMPRSS6, TMTC1, TMX4, TNC, TNPO3, TOM1L1, TPGS2, TRABD, TRAK1, TRAPPC2L, TRAPPC4, TRIM37, TRIM4, TRIM5, TRIM9, TRMO, TRMT61A, TSFM, TSHZ2, TSKU, TSPAN10, TSPAN8, TTC12, TTC3, TTC32, TTC38, TUBG2, UBAP2L, UBE2Z, UBR7, UGDH, UGT2B17, UROS, USP36, VAMP4, VASP, VEZT, VKORC1, VNN1, VRK3, VTA1, WDR17, WDR18, WDR4, WDR41, WDR48, WDSUB1, WHAMM, WWP2, XAF1, XRCC5, XRCC6, XRN2, YBEY, YBX2, ZBED11, ZBTB25, ZC3H3, ZFAND2A, ZFYVE19, ZNF266, ZNF329, ZNF573, ZNF586

Column: 12864_2014_6781_MOESM7_ESM.xlsx-Supplementary_Table5-Gene_name
Caption: statistical power for the analyses. We identified 3,238 significant methylation-expression associations (eQTMs, Additional file **7**)  Additional file 7: eQTMs identified in liver at FDR 0.05. Information on the CpG probe, expression probe and details including significance of the effects is given in this table. (XLSX 226 KB)
Genes (1300): A2ML1, A3GALT2, AAK1, AAMP, ABCA5, ABCB9, ABCG2, ABHD17B, ACAT1, ACBD5, ACER1, ACKR3, ACOT13, ACSL5, ACTG1, ADAM11, ADAMTS20, ADAMTS9, ADAMTSL1, ADAP1, ADAR, ADD1, ADD3, ADGRE3, ADGRF4, ADI1, ADIPOR2, ADPGK, ADRA1A, AEBP2, AFAP1L1, AFG2B, AGL, AGPS, AHRR, AK5, AKNA, AKR1B15, AKR1C2, AKR1C3, ALDOA, ALG5, ALOX5, ALPK2, AMFR, ANAPC13, ANAPC2, ANGEL1, ANGPTL4, ANK1, ANKHD1, ANKRD1, ANKRD50, ANKS1B, ANO1, ANXA13, ANXA3, ANXA5, AOX1, AP5B1, APBB1IP, APOA4, AQP8, ARF1, ARFGAP1, ARHGAP10, ARHGAP24, ARHGAP25, ARHGAP33, ARHGEF4, ARHGEF40, ARID5A, ARMC9, ARPP21, ART3, ASAH2B, ASB1, ASCC1, ASL, ATAD3A, ATE1, ATF1, ATF3, ATG16L1, ATOH8, ATOSB, ATP11B, ATP13A3, ATP5IF1, ATP5MC2, ATP6V0A1, ATP6V0D1, ATP6V1H, ATRN, AUNIP, AXDND1, AXL, B3GALNT1, B3GAT1, B4GALT2, B4GALT7, BBS2, BCL2L10, BCL7B, BDH1, BEGAIN, BEST3, BLM, BMAL1, BMF, BMP2, BMPR2, BNIP1, BORCS7, BPNT1, BPNT2, BRICD5, BRIX1, BRK1, BSDC1, BST2, BTNL3, BZW1, C11orf42, C12orf60, C12orf71, C14orf132, C14orf39, C19orf12, C1QA, C1S, C1orf116, C1orf216, C1orf52, C1orf53, C3orf70, C8G, CA1, CA14, CA2, CAAP1, CACNA1H, CACNA2D4, CADM2, CAMK2B, CARTPT, CASP2, CASP4, CASP7, CATSPERG, CAV2, CBLN3, CBS, CCDC107, CCDC122, CCDC158, CCDC184, CCDC198, CCDC63, CCDC73, CCND2, CCND3, CCSER1, CD160, CD19, CD1D, CD247, CD274, CD276, CD33, CD59, CD86, CD8B, CDC14A, CDC25A, CDH11, CDH16, CDH26, CDH5, CDHR2, CDK18, CDK5R1, CELA2B, CELSR2, CEMIP2, CEP128, CEP15, CEP152, CERKL, CETP, CFAP100, CFAP206, CFAP46, CFAP73, CHCHD5, CHPT1, CHRM3, CHRNA4, CHST15, CHSY1, CIART, CILP, CIMIP2B, CIMIP5, CIP2A, CIZ1, CLCN1, CLDN15, CLGN, CLK1, CLK2, CLPTM1L, CLVS1, CMC2, CMTM2, CMTR2, CNOT4, CNOT7, COASY, COL11A1, COL11A2, COL22A1, COL6A3, COL6A5, COL8A1, COLQ, CORO1C, CPA6, CPAP, CPB2, CPNE8, CPO, CR1, CREB3L3, CREB5, CREBRF, CREM, CRNKL1, CRP, CRTAM, CRYAA, CRYBG2, CRYZ, CSDC2, CSNK1A1, CSPG5, CST4, CSTF3, CSTPP1, CTCF, CTDP1, CTDSP1, CTHRC1, CTNNA2, CTPS1, CTSL, CUBN, CX3CR1, CXCR2, CYB561D2, CYP11A1, CYP24A1, CYP26A1, CYP2C19, CYP2R1, CYP3A5, CYP3A7, CYP4F2, CYP4X1, DACT2, DBH, DBN1, DCAF4, DCTD, DDHD1, DDR1, DDX1, DECR1, DEGS2, DENND1A, DENND1B, DENND2D, DENND3, DENND4A, DESI2, DEXI, DHFR2, DHPS, DHRS2, DHX16, DHX32, DHX37, DIO1, DISP3, DKK1, DLK2, DMBT1, DMGDH, DMRTA1, DMTN, DNAAF1, DNAJB6, DNAJC12, DNAJC28, DNM1, DOC2A, DOC2B, DOCK1, DOCK6, DOK3, DOP1B, DPAGT1, DPP9, DPYSL5, DRAM2, DST, DSTYK, DTNA, DTX1, DUSP22, DUSP26, DUSP29, DYNC1I1, DYNC2I1, DYNLT4, DYNLT5, DYSF, E2F4, ECHDC3, ECHS1, EDN3, EFHD1, EHMT1, EID2, EIF2AK1, EIF2B2, EIF4G2, EIPR1, ELMOD1, ELOF1, ELOVL2, ELP5, EMC8, EML3, ENO3, ENOPH1, ENOSF1, ENPEP, ENPP4, ENPP7, ENTPD6, EPB41L2, EPOR, ERGIC1, ERICH1, ERVK3-1, ESPN, ESRRG, ETS1, EXOC6, EXOSC9, EYA2, EYA4, EZH1, EZR, F12, FABP7, FADS2, FAHD1, FAHD2B, FAIM, FAM149A, FAM171A1, FAM185A, FAM20C, FAM217B, FAT1, FBLL1, FBXO15, FBXO2, FBXO47, FBXW5, FCAMR, FCF1, FCGRT, FCRLB, FDX1, FERMT3, FES, FEZF1, FGGY, FHL2, FIBCD1, FITM1, FITM2, FJX1, FKTN, FLACC1, FMO4, FN3KRP, FNDC5, FOS, FOXI1, FOXL2, FOXR1, FPGS, FRMD6, FRRS1L, FRS3, FRYL, FSD1, FXYD3, G3BP2, GAB1, GAB2, GALC, GALK1, GALNT6, GAS7, GATD3, GATM, GCNT1, GDNF, GFRA2, GFRA3, GGCT, GGPS1, GLB1, GLMN, GLS2, GLT6D1, GLYAT, GLYATL3, GNLY, GOLPH3, GORASP1, GOT2, GPBAR1, GPBP1L1, GPN3, GPR137B, GPR179, GPR37, GPR88, GPX7, GRAMD2A, GRAMD4, GREB1, GREM1, GRIK2, GRK4, GRM1, GSAP, GSTA4, GSTM4, GSTO2, GSTT1, GTF3C2, GTPBP3, GTPBP8, GUCA1C, GUCY1A1, H2AC25, HAAO, HAMP, HAVCR2, HCK, HCST, HDAC9, HDC, HDGFL2, HELZ2, HERC4, HERPUD1, HFM1, HGSNAT, HIF3A, HIKESHI, HIVEP3, HK1, HLA-A, HLA-DRB5, HLA-F, HM13, HMGA1, HMGCLL1, HMGN1, HNF4A, HNRNPH1, HPS4, HRCT1, HROB, HS3ST3B1, HSD17B14, HSD3B7, HSPA12A, HTATIP2, HTR3E, HTRA2, HUS1, ICAM3, ID2, IFI27, IFRD1, IGF1, IGFBP2, IGSF5, IL17RB, IL1R2, IL20RB, IL23R, IL32, INF2, INKA2, INPP1, INPP5E, INSIG1, INSL5, INSYN1, IQSEC1, IRF5, IRF7, IRGC, IRS1, IRX2, IRX3, ISOC2, ITGA11, ITGB1, ITIH4, ITM2B, ITM2C, JHY, JMJD1C, JMJD6, JUN, KANK1, KANSL2, KAZN, KBTBD11, KCNAB1, KCNB1, KCNC1, KCNC4, KCNG4, KCNJ12, KCNJ14, KCNJ3, KCNMA1, KCNMB4, KCNQ2, KCNQ4, KCNS3, KCTD1, KCTD15, KCTD20, KCTD5, KDM8, KIF26B, KLHDC1, KLHL14, KLHL3, KLK15, KLRG1, KNDC1, KPNA1, KRT20, KRTAP9-4, KRTCAP3, LAMA5, LAPTM4B, LASP1, LCE1E, LCE4A, LCLAT1, LCOR, LDHC, LETMD1, LGALS3BP, LGMN, LIAS, LIAT1, LIPA, LITAF, LMBRD2, LONRF2, LOXHD1, LPAR1, LRATD1, LRP1B, LRR1, LRRC1, LRRC40, LRRC61, LRRC74A, LRRFIP2, LRRTM4, LSM14A, LSM3, LST1, LTBP3, LTBP4, LTN1, LY6E, LY6H, LYN, LYPD2, LYPD5, LYRM4, LYST, LYZ, LZTFL1, MAD2L1BP, MAG, MAMDC4, MAP1LC3A, MAP3K19, MAP3K7CL, MAP7, MAPK9, MASP1, MAST4, MATCAP1, MAU2, MBD1, MBL2, MBNL1, MBOAT1, MCM8, MDH2, ME1, ME2, MEA1, MED29, MEIG1, MEIS2, MEN1, METTL27, MGMT, MGST3, MICAL3, MIF, MIS18BP1, MLF1, MLIP, MMD2, MMP12, MMP16, MOCOS, MOGAT3, MOS, MPHOSPH10, MPST, MPZL1, MRPL11, MRPL20, MRPL28, MRPL35, MRPL37, MRPL41, MRS2, MS4A14, MSANTD2, MSH3, MT1H, MT1M, MTARC1, MTCL1, MTDH, MTFMT, MTLN, MTNR1B, MTO1, MTOR, MTX2, MVB12A, MX1, MX2, MXRA7, MYBPC1, MYC, MYCN, MYL5, MYLK3, MYNN, MYOM1, MYOM2, MYOZ3, MZB1, N4BP2L2, NAA20, NAALADL2, NACAD, NACC2, NANP, NAT16, NCAPD2, NCDN, NCEH1, NCF4, NCOR2, NCR1, NDC1, NDRG1, NDRG3, NDUFS4, NDUFS8, NELFA, NELFB, NETO1, NEU4, NEUROD2, NFIA, NHERF2, NHLRC3, NIBAN2, NIF3L1, NIN, NINJ2, NINL, NIPAL1, NKX1-2, NLE1, NLRP12, NME4, NNT, NOD2, NOL3, NOSIP, NPAS3, NPEPL1, NPHP1, NPHP4, NPTN, NPTX1, NQO2, NR2F2, NRDE2, NRF1, NRG1, NRSN1, NRXN2, NSD2, NSMCE2, NT5C3B, NT5DC3, NTN1, NTNG1, NTRK3, NUP43, NUP54, NXN, OCEL1, OLFM2, OOEP, OPN3, OPRPN, OR14C36, OR2AG1, OR2B11, OR4B1, OR4D11, OR4D5, OR4L1, OR4S2, OR4X2, OR5C1, OR5D18, OR5K1, OR5T1, OR5T2, OR6X1, OR7A5, ORMDL1, ORMDL3, OSBP2, OSBPL3, OTUD1, OTUD7A, OXT, P2RX3, P2RX7, P4HTM, PACRGL, PAEP, PAFAH1B1, PAG1, PAK1, PAM, PANK2, PANX2, PAQR6, PAQR9, PARP12, PARP3, PARP6, PARP9, PARVB, PBX1, PCBD1, PCBP3, PCDH10, PCDH8, PCDHB11, PCNA, PCNX3, PDE3A, PDE6H, PDE9A, PEAK1, PEG10, PEPD, PEX11G, PEX6, PFDN4, PFDN6, PGAP6, PGGHG, PGLS, PHAF1, PHF11, PHF13, PHKB, PHLDB3, PHLPP2, PHPT1, PIDD1, PIGP, PIGX, PILRB, PIN1, PIP4P2, PIP5K1C, PISD, PKHD1, PKM, PKN3, PLA2G2A, PLA2G2C, PLA2G4C, PLAAT2, PLBD1, PLCB1, PLCB4, PLCH2, PLD1, PLD2, PLEK2, PLEKHB1, PLEKHG1, PLIN1, PLLP, PLPP1, PMPCA, PNLDC1, POGK, POGLUT3, POLDIP2, POLR1F, POLR2L, POMC, PON1, POT1, POU2F1, PPBP, PPHLN1, PPM1M, PPP1CA, PPP1R11, PPP1R1A, PPP1R3G, PPP1R7, PPP2R3A, PPP6R2, PRCP, PRDM1, PRDM14, PRDM16, PRDM6, PRICKLE2, PRIM2, PRKAG2, PRKAG3, PRKAR1B, PRKG2, PRMT2, PRMT6, PROK1, PROZ, PRPF40B, PRRG2, PRSS27, PRXL2A, PSEN1, PSG2, PSG6, PSMA1, PSMC4, PSMD4, PSMD5, PSMG1, PSORS1C1, PSRC1, PTBP1, PTER, PTGFRN, PTGR3, PTH1R, PTK6, PTP4A2, PTPN6, PTPRU, PTS, PTTG1IP, PURA, PYGO1, PYROXD2, QSER1, QTGAL, R3HDM2, RAB17, RAB26, RAB29, RAB4B, RABEP2, RABIF, RAD51B, RADIL, RAET1L, RAI14, RAMP1, RANGAP1, RASEF, RASSF2, RBBP6, RBM25, RCBTB2, RECQL5, RESF1, RET, RFNG, RFTN2, RGS12, RGS7, RHBDD2, RHBDF2, RHBG, RHOC, RIBC2, RIMBP2, RIMOC1, RIN2, RINL, RIOK1, RLBP1, RNASE10, RND1, RND2, RNF10, RNF121, RNF167, RNF17, RNF217, RNF40, RPL14, RPL26L1, RPLP0, RPS16, RPS6KA1, RRP7A, RSPH3, RTL6, RTN4, RUNX1T1, RUNX3, S100A10, S100A13, SACK1E, SACK1F, SAMD4A, SAMD5, SAP18, SCAMP5, SCAPER, SCMH1, SCN2A, SDCBP2, SEC14L1, SEMA4D, SEMA6D, SENP7, SEPSECS, SERPINA10, SERPINB11, SERPINB13, SETBP1, SETD9, SF1, SFTPC, SGCB, SGCE, SGIP1, SH2D2A, SH2D7, SH3BGRL3, SH3RF2, SHBG, SHC2, SHD, SIDT1, SIGLEC9, SIGMAR1, SIPA1L2, SIRPG, SKAP1, SKAP2, SLC10A7, SLC12A8, SLC13A3, SLC15A5, SLC16A14, SLC16A4, SLC17A3, SLC17A4, SLC22A1, SLC22A9, SLC25A16, SLC25A26, SLC25A45, SLC2A9, SLC35C1, SLC35F5, SLC39A4, SLC3A1, SLC41A1, SLC41A3, SLC44A3, SLC5A2, SLC5A9, SLC67A1, SLC6A11, SLC6A18, SLC71A2, SLC9B2, SLCO1A2, SLCO2B1, SLITRK3, SLN, SLX9, SMAGP, SMARCD1, SMARCD2, SMCHD1, SMG5, SMG7, SMIM24, SMPD3, SMR3B, SMUG1, SNAP47, SNAP91, SNAPC3, SNRNP35, SNX6, SNX7, SOCS4, SORCS2, SORT1, SOS1, SP140, SP3, SPAG1, SPATA1, SPATA18, SPATA20, SPATA31D1, SPATA33, SPATS2L, SPG7, SPMIP4, SPOCK1, SPRR2B, SPTBN1, SRC, SRD5A2, SREBF1, SRI, SRL, SRP54, STAM, STARD5, STAT1, STAT5B, STEAP3, STK10, STK24, STK3, STK36, STMN1, STMN2, STYXL1, SULT1A2, SUMF1, SVBP, SWAP70, SYNCRIP, SYNPO2, SYNRG, SYPL2, SYT7, TAAR1, TAC3, TACC2, TAMM41, TAP2, TBC1D13, TBC1D9, TBX15, TBX20, TBXA2R, TCAP, TCF21, TCOF1, TCP10L, TCTA, TDP1, TECPR1, TEKT1, TET3, TFAP2A, TFB2M, TFDP2, TFIP11, TGDS, TGFBI, TGFBR2, TGFBR3, THNSL2, THOP1, THSD7B, TIMM10, TIMM22, TINF2, TIPARP, TJP2, TLE4, TLL1, TLL2, TM4SF20, TM4SF5, TMCC1, TMCC3, TMEM143, TMEM144, TMEM147, TMEM154, TMEM176A, TMEM177, TMEM219, TMEM220, TMEM240, TMEM250, TMEM254, TMEM60, TMEM98, TMPRSS4, TMPRSS7, TMTC1, TMTC3, TMUB2, TNFAIP3, TNFRSF10D, TNIP1, TNK2, TNNI3K, TNRC6C, TNS3, TOP3A, TPBG, TPCN2, TPD52L1, TPGS2, TPK1, TPM2, TPM4, TPPP2, TRA2B, TRABD, TRAF1, TRAPPC12, TRDMT1, TRIM37, TRIM42, TRIM55, TRIM69, TRIM7, TRIM71, TRIM9, TRMT61A, TSC22D2, TSHZ2, TSNAXIP1, TSPAN13, TSPAN32, TSPAN8, TSPO, TSPYL5, TTC13, TTC8, TULP4, TWSG1, TXK, TXLNA, UBALD1, UBE2C, UBE2Z, UBR4, UGDH, UNC13A, UNG, UROS, USF2, USP35, USP36, USP39, UTS2B, VAC14, VARS1, VEZF1, VHL, VIL1, VKORC1, VPS13D, VPS50, VWCE, WASF3, WDHD1, WDR11, WDR18, WDR33, WDR41, WDR47, WDR49, WFDC13, WFS1, WNT11, WNT7A, WNT9A, WWP2, XAF1, XKR9, XPO4, XYLT1, YBEY, YBX3, YEATS4, YIPF5, YIPF7, YWHAZ, ZBED11, ZBTB44, ZC2HC1C, ZC3H11D, ZC3H3, ZDHHC12, ZDHHC18, ZDHHC21, ZDHHC3, ZDHHC4, ZEB1, ZFAND2A, ZFP64, ZFP82, ZFYVE19, ZNF132, ZNF136, ZNF181, ZNF215, ZNF221, ZNF266, ZNF274, ZNF280D, ZNF316, ZNF318, ZNF329, ZNF335, ZNF467, ZNF471, ZNF524, ZNF586, ZNF596, ZNF71, ZNF761, ZNF792, ZNF98, ZP3, ZSCAN2, ZSCAN9, ZSWIM5, ZYG11A

Column: 12864_2014_6781_MOESM7_ESM.xlsx-Supplementary_Table5-Unnamed_4
Genes (1424): A2M, AADACL4, AAK1, AANAT, AARS1, ABCA10, ABCA2, ABCB9, ABCC11, ABCC9, ABCG2, ABHD12, ABO, ABR, ACACB, ACD, ACER1, ACKR3, ACOT7, ACSL5, ACTG1, ACTR3C, ACYP1, ADAMTS14, ADAMTS8, ADAMTSL1, ADAR, ADARB2, ADAT1, ADCK5, ADCY10, ADCY3, ADGRB1, ADORA3, ADRA1A, AEBP2, AGFG1, AGPS, AHRR, AKAP1, AKAP19, AKNA, AKR1A1, AKR1B10, AKT1, ALKBH8, ALOX12B, ALPK2, AMBN, AMT, ANAPC13, ANKH, ANKRD13A, ANKRD50, ANKRD60, ANKS1B, ANO1, ANO7, ANO8, ANP32E, ANXA11, ANXA13, ANXA3, ANXA5, AOAH, AOX1, AP2S1, APBB1IP, APCS, APH1B, APMAP, AQP8, ARFGEF1, ARHGAP10, ARHGAP17, ARHGAP24, ARHGAP33, ARHGDIG, ARHGEF3, ARHGEF39, ARHGEF4, ARHGEF40, ARL6IP5, ARPC2, ARPP19, ARPP21, ARRDC1, ARSA, ASCL2, ASNSD1, ASPHD2, ASPNAT, ASTN1, ATF3, ATG10, ATG14, ATG2A, ATG5, ATM, ATOH8, ATOSA, ATP12A, ATP13A3, ATP2A2, ATP5IF1, ATP5MC2, ATP5PB, ATP6V0A2, ATP6V0E2, ATXN2L, AURKAIP1, AVP, B2M, B3GALNT1, B3GALT5, B3GAT1, B3GNT9, BARD1, BARHL2, BAZ1B, BCL2L10, BCL2L12, BCLAF1, BCO2, BCS1L, BEAN1, BEGAIN, BLNK, BMAL1, BMP1, BMP10, BMP2, BOLA1, BRD3, BRI3, BSG, BST2, BTBD19, BTBD9, C10orf120, C10orf67, C12orf43, C12orf60, C1QC, C1QL3, C1orf115, C1orf35, C1orf50, C1orf52, C3orf62, C5orf58, C8G, CA9, CACNA1D, CACNA1H, CADM2, CALB2, CALCB, CALCOCO1, CALM1, CAMK2A, CAMK2B, CAMK2N1, CAND2, CAPN12, CAPN5, CARTPT, CASP4, CASP7, CASP9, CASR, CATSPER4, CAV1, CAVIN2, CBL, CBLN3, CBS, CCDC106, CCDC159, CCDC198, CCDC73, CCKBR, CCNO, CCNT1, CCR6, CCSER1, CCT3, CCT8, CD1D, CD244, CD247, CD276, CD2AP, CD4, CD59, CD72, CD86, CDC25A, CDC5L, CDH11, CDH26, CDHR2, CDK18, CDK20, CDK5R1, CDKL2, CDKN1C, CELF6, CELSR2, CEMIP2, CENPM, CEP128, CEPT1, CFL2, CFLAR, CGNL1, CHD4, CHD9, CHI3L2, CHLSN, CHMP2A, CHRM3, CHRNA4, CHST15, CIART, CIMAP1D, CLDN15, CLDN4, CLEC1A, CLEC3B, CLK1, CLN6, CLPTM1L, CLPX, CLSPN, CNN2, CNOT10, CNOT12, CNOT2, CNPY1, COASY, COL11A1, COL20A1, COL26A1, COL2A1, COL5A3, COL6A3, COL6A5, COL8A1, COL9A2, COLQ, CORIN, COX19, COXFA4L2, CPLX3, CPN1, CPNE6, CPNE8, CPQ, CRABP1, CRB1, CREB3L3, CRISP2, CRLS1, CRMP1, CRP, CRYAA, CRYZ, CSDC2, CSRNP2, CSRNP3, CST8, CSTF3, CTNNA2, CTNS, CTSA, CTU1, CUBN, CUL2, CUL5, CWF19L1, CWF19L2, CX3CR1, CYB561D2, CYFIP2, CYP17A1, CYP1A1, CYP1A2, CYP24A1, CYP26A1, CYP26C1, CYP2C19, CYP2S1, CYP3A7, CYP4F11, CYP4V2, CYSTM1, CYTH3, DACT2, DAGLA, DAGLB, DBH, DBI, DBP, DBX1, DCAF4L2, DCDC2, DCLRE1B, DCT, DCTN2, DCTN4, DCUN1D5, DDAH2, DDTL, DECR1, DENND1A, DENND2D, DERA, DGKD, DISP3, DMRTA1, DMTN, DNA2, DNAAF2, DNAAF9, DNAJA3, DNAJC13, DNAJC15, DNAJC17, DNAJC18, DNAJC22, DNAJC24, DNAJC8, DNTTIP1, DOC2B, DOK3, DOP1B, DPF1, DRAP1, DSG2, DSP, DSTYK, DTNA, DTX1, DTX3, DUSP15, DUSP7, DVL2, DYNC2I1, DYNLL1, E4F1, EBF3, ECHDC3, ECHS1, EEF1A1, EEIG1, EFEMP2, EFHD1, EFNA3, EGLN3, EHHADH, EHMT1, EIF2B5, EIF3K, EIPR1, ELK4, EML3, EML6, ENO3, ENOSF1, ENPP4, ENPP7, ENTPD2, ENTPD4, ENTPD6, EPB41L2, EPB41L4B, EPOR, EPSTI1, ERAP1, ERGIC1, ERICH1, ERO1B, ESRRG, ETNPPL, ETS1, ETV6, EVA1C, EVC, EVC2, EXOC3, EXOC6, EXOSC8, EXTL1, EYA2, EYA4, EZR, FAM111A, FAM135B, FAM13B, FAM149A, FAM163B, FAM168A, FAM171A1, FAM178B, FAM219A, FAM220A, FAM241B, FAM32A, FAM47E, FASTKD2, FASTKD4, FAT1, FAT3, FBP1, FBXL5, FBXO15, FBXO2, FBXO36, FBXO43, FBXW5, FCAMR, FCER2, FCRLA, FCRLB, FERMT1, FERMT2, FERMT3, FES, FFAR1, FGF17, FGF20, FGF23, FGF8, FGFR2, FGGY, FH, FHL2, FHOD3, FIZ1, FKBP1A, FMO4, FN3K, FNDC5, FOXI1, FOXK1, FREM2, FRMD8, FRRS1, FRS3, FRYL, FSD1L, FST, FTCD, FYTTD1, GABPB1, GALC, GALR1, GAREM1, GAS7, GATA4, GATA6, GATM, GBA2, GBP4, GCH1, GCNT1, GCSAML, GDNF, GFPT2, GFRA2, GGA1, GID4, GID8, GLIS1, GMFG, GNAO1, GNG2, GNG4, GNLY, GNPTAB, GOLPH3, GOLT1B, GORASP1, GPR137B, GPR162, GPR37, GPR39, GPR61, GPR88, GPX7, GRAMD2A, GRAMD4, GRAP2, GRIK5, GRIN2D, GSAP, GSDMD, GSTA4, GSTM2, GSTM4, GSTO2, GSTT1, GTPBP3, GTPBP8, GUCY1A1, H3-3B, H4C4, HAGH, HAVCR1, HBG2, HBZ, HCN4, HDDC2, HECA, HELQ, HEPACAM, HEPACAM2, HEPN1, HEYL, HGF, HIGD1A, HIPK3, HIVEP3, HK1, HKDC1, HLA-A, HLA-B, HLA-C, HLA-DQA1, HLA-DQB1, HLA-DRB1, HLA-DRB5, HM13, HMGCLL1, HNRNPD, HNRNPH1, HNRNPU, HNRNPUL1, HOOK2, HOXD11, HSD17B6, HSPA12B, HSPA8, HTRA2, HUS1, HYAL1, HYDIN, ICA1, ICAM3, IER3, IER5, IFI27, IFITM2, IFRD1, IFT122, IFT27, IGDCC3, IGF1, IGF2BP1, IGF2BP2, IGFBP2, IGFL4, IGIP, IGLON5, IL16, IL17RB, IL17RE, IL1B, IL1R1, IL20RB, IL32, IL38, IMMT, INA, INO80E, INPP5A, INS, INSR, IQSEC1, IRF2BPL, IRF4, IRF7, IRS1, IRX3, ITM2B, ITM2C, ITPKB, IVL, JAKMIP1, JAZF1, JMJD1C, JMJD6, JOSD1, JPH4, JUP, KANK1, KANK3, KANSL2, KANSL3, KATNA1, KAZN, KCNA3, KCNAB1, KCNAB2, KCNB1, KCNJ3, KCNMA1, KCNQ2, KCNQ4, KCNS3, KCNT1, KCTD15, KCTD8, KHDC3L, KHDRBS1, KIAA0319, KIAA0319L, KIF1A, KLC1, KLF13, KLF7, KLHDC1, KLHL10, KLHL18, KLHL25, KLHL3, KLK10, KLK13, KLRG1, KMT5A, KRABD5, KRCC1, KREMEN2, KRTAP2-4, KRTCAP3, LAMA5, LAMC3, LAPTM4B, LATS2, LCE3A, LDHA, LDHC, LEKR1, LGALS3, LGALS3BP, LHPP, LHX3, LHX9, LIFR, LIPA, LITAF, LLGL2, LONRF2, LRFN3, LRIG1, LRP1B, LRRC1, LRRC4C, LRRC61, LRRC66, LRRN4, LRRTM4, LSAMP, LTBP2, LTBP3, LTBP4, LY6E, LY9, LYPD5, LYRM4, LYZ, MACROD1, MAD2L1BP, MAG, MALL, MAMDC4, MAN2A1, MAN2B1, MAP1LC3A, MAP1S, MAP3K10, MAP3K13, MAP3K19, MARCHF8, MARCKSL1, MAS1, MASP2, MAST4, MASTL, MATN2, MAX, MBL2, MBNL1, MBOAT1, MBTPS1, MCF2L, MCIDAS, MCTP2, MDH2, ME1, MEA1, MED11, MED12L, MED20, MED21, MEIOB, MEPCE, METTL14, METTL15, METTL27, MGMT, MGST1, MIB2, MIER3, MIS18BP1, MIX23, MLH1, MMD2, MMP21, MMP25, MMP26, MN1, MOB1A, MOGAT3, MORC1, MOXD1, MPPED1, MPST, MRGPRF, MRI1, MROH7, MRPS22, MRPS26, MS4A1, MSGN1, MSH3, MT1A, MT1G, MT1H, MT1X, MT2A, MTCL1, MTCL2, MTHFD1L, MTLN, MTMR7, MTSS2, MUC4, MUC7, MVK, MVP, MX1, MX2, MXRA7, MYBL1, MYBPC3, MYBPHL, MYCBPAP, MYDGF, MYH15, MYH7, MYOD1, MYRF, MYSM1, MYT1L, NAA20, NAALADL2, NAP1L1, NAP1L4, NCEH1, NCOA2, NCOR2, NDC1, NDRG1, NDRG2, NDUFV3, NEUROD2, NFE2L1, NFYC, NHP2, NIBAN2, NIF3L1, NIN, NINJ2, NLE1, NLRP14, NLRP6, NMD3, NME4, NMNAT2, NMNAT3, NMUR1, NOB1, NOD1, NOL12, NOL3, NOX3, NPAS3, NPHP1, NPHP4, NPHS2, NPR2, NPR3, NPS, NPTN, NPVF, NQO2, NR2F2, NR3C2, NR4A1, NRAP, NRDE2, NRG1, NRIP1, NRXN2, NSD1, NSD2, NSMCE1, NT5C2, NT5C3B, NT5DC3, NT5E, NTN1, NTNG1, NTRK3, NUMBL, NUP133, NUP43, NUP54, NUP93, NXN, OBP2A, OCEL1, ODAD3, ODF2, OLFM2, OLFM4, OPN3, OPTN, OR10A2, OR10A4, OR10AG1, OR2AG1, OR2T10, OR5D18, OR6S1, OR8D4, OR8K3, OR8U3, ORAI1, OSBP2, OSR1, OXT, P2RX7, P4HTM, PABPC1, PABPC4L, PACRGL, PAG1, PAK2, PALS1, PAM, PAMR1, PANX2, PAPLN, PAQR3, PAQR6, PAQR9, PARD6A, PARP10, PARP12, PARP9, PARVB, PAX8, PAXX, PBX1, PCCB, PCDH18, PCDHB14, PCDHB2, PCGF6, PCNA, PCNP, PCNT, PDE6H, PDE7B, PDE9A, PDPK1, PDS5B, PDZK1IP1, PEPD, PERP, PEX13, PEX6, PFN2, PFN3, PGAP6, PGGHG, PHACTR4, PHC2, PHF13, PHF19, PHLDB2, PHLDB3, PHLPP1, PHOX2A, PI16, PIERCE1, PIGP, PIGT, PIGV, PIGZ, PIK3AP1, PIK3CB, PILRA, PIP4P2, PIP5KL1, PIRT, PISD, PITPNM2, PIWIL1, PKHD1, PKIB, PKM, PKN3, PLA2G2A, PLA2G2E, PLA2G5, PLAA, PLAAT2, PLAAT5, PLAG1, PLCB1, PLCH2, PLEC, PLEK2, PLEKHA4, PLEKHF1, PLEKHH3, PLLP, PLPPR2, PLPPR5, PLVAP, PLXNB2, PM20D1, PMEL, PMPCA, PNKD, POFUT2, POLD4, POLE, POLR3GL, PON1, POR, POU6F1, PPARGC1B, PPBP, PPFIA4, PPM1E, PPM1M, PPP1CC, PPP1R1A, PPP1R27, PPP1R3G, PRB2, PRCP, PRDM16, PRDM6, PRELID2, PRELID3A, PREP, PRICKLE1, PRICKLE2, PRIM2, PRKAR1B, PRKCZ, PRKG2, PRMT2, PRMT6, PRMT7, PROSER1, PROZ, PRPF40B, PRR12, PRRT4, PRSS38, PRSS55, PRXL2A, PSG9, PSMA1, PSMD3, PSMG1, PSRC1, PSTPIP1, PTGR3, PTK6, PTPRJ, PTPRU, PTTG1IP, PYCR3, PYGB, PYROXD2, QTGAL, RAB11A, RAB11B, RAB11FIP3, RAB17, RAB29, RAB38, RACK1, RAD21L1, RAD51B, RAD51C, RAET1E, RAI14, RAMP1, RARRES1, RARRES2, RASA3, RASAL1, RASEF, RASGRP2, RASSF2, RBBP5, RBBP6, RBM42, RC3H2, RDH13, RDX, RECQL5, RET, RFTN1, RGS12, RHBDF1, RHBDF2, RHEB, RHPN1, RIC1, RICTOR, RIMBP2, RIMS1, RIN2, RIN3, RIPOR2, RIPPLY2, RLIG1, RNASEH2C, RND2, RNF17, RNF187, RNF40, RNF7, ROBO3, ROBO4, RP1L1, RPF1, RPH3AL, RPL10L, RPL14, RPL23, RPL9, RPP30, RPS6KA1, RPS6KA2, RPS6KL1, RPS7, RRAGC, RREB1, RTL6, RTN4, RTP4, RUFY1, RUNX1T1, RUNX3, RWDD2B, RYBP, RYR1, S100A10, S100A14, SAMD4A, SAMD8, SAPCD2, SARM1, SCAMP5, SCARB1, SCCPDH, SCGN, SCN1B, SCN4A, SCNN1D, SCYL2, SDCBP2, SDE2, SDHAF1, SEC16A, SELP, SEMA4D, SEMA6D, SEMA7A, SERPINB5, SET, SETBP1, SETD1B, SF3A1, SF3B3, SFMBT1, SFXN3, SGCE, SGIP1, SGMS1, SH2D2A, SH3BP2, SH3RF1, SHANK2, SHBG, SHC4, SHD, SHF, SHMT2, SHROOM3, SIDT1, SIPA1L2, SIRT1, SIRT4, SKAP2, SLAMF1, SLC10A7, SLC11A2, SLC12A7, SLC12A8, SLC16A1, SLC17A3, SLC19A1, SLC1A3, SLC22A1, SLC22A3, SLC25A13, SLC25A2, SLC25A39, SLC26A11, SLC2A9, SLC30A10, SLC30A3, SLC34A1, SLC34A3, SLC35C1, SLC35D1, SLC35F5, SLC38A7, SLC39A4, SLC3A1, SLC41A3, SLC44A3, SLC45A4, SLC66A3, SLC67A1, SLC6A13, SLC6A2, SLC6A20, SLC6A9, SLC71A2, SLC75A1, SLC9A3, SLC9B2, SLCO1C1, SLIT3, SLITRK3, SLX9, SMARCA4, SMG5, SMIM24, SMIM29, SMIM35, SMYD3, SNAPC3, SNX10, SNX20, SNX24, SORCS2, SORT1, SOS1, SP140L, SP3, SP9, SPAG6, SPATA18, SPATA20, SPATS2L, SPDYA, SPG7, SPIC, SPIRE1, SPIRE2, SPRR2G, SPTBN4, SRC, SRD5A2, SRP54, SSB, SSBP3, ST6GALNAC5, ST6GALNAC6, ST8SIA5, STARD13, STARD3, STAT1, STAT5B, STC2, STK10, STK24, STPG3, STRA8, STX1B, STXBP1, SULT1A2, SUMF1, SUN5, SYCN, SYNCRIP, SYNPO2, SYNRG, SYPL2, SYT7, SYTL3, TACC2, TACSTD2, TADA1, TAF1C, TAF7, TBC1D13, TBC1D14, TBC1D24, TBCD, TCEA1, TCF21, TCHP, TCIRG1, TDRD5, TEC, TENM2, TENT4B, TEX36, TFAP2A, TFB2M, TGDS, TGFBI, TGFBR1, TGFBR2, TGFBR3, THNSL2, THOP1, THSD7B, TIMM10, TIPRL, TJAP1, TJP2, TJP3, TLL1, TLX2, TMCC2, TMCC3, TMEM119, TMEM14C, TMEM154, TMEM177, TMEM196, TMEM212, TMEM266, TMEM267, TMEM98, TMTC1, TNK2, TNPO3, TNS3, TOMM20, TOX4, TP53RK, TPBG, TPD52L1, TPK1, TPM4, TPRN, TPST2, TPTE, TRABD, TRADD, TRAF7, TRIB1, TRIM42, TRIM55, TRIM67, TRIM71, TRPC3, TRPM2, TRPM3, TSC2, TSC22D4, TSHZ2, TSPAN13, TSPAN4, TSPAN8, TSPEAR, TSPO, TTC3, TTC32, TTC8, TTL, TUBGCP2, TUT1, TYW3, UBA2, UBAC1, UBE3C, UBL4B, UBQLN4, UGT3A2, ULBP1, UNC13D, UNC5D, UPK3B, UPP1, UQCC1, USF2, USP35, USP36, USP37, USP39, UTF1, UTS2B, VAMP2, VANGL2, VAV2, VCAN, VCPKMT, VDR, VGLL4, VHL, VIL1, VIM, VKORC1L1, VPS13B, VPS13D, VPS35, VWA5B1, VWCE, WARS1, WASF3, WBP11, WDR18, WDR33, WDR41, WDR49, WLS, WNT11, WNT3A, WNT4, WNT5B, WNT7B, WNT9A, WT1, WWP2, XAF1, XIRP1, XPNPEP1, XPO5, XYLT1, YBEY, YBX3, YIPF7, YJEFN3, YJU2B, ZBTB3, ZBTB7A, ZBTB9, ZC3H13, ZCCHC4, ZDHHC14, ZDHHC2, ZDHHC21, ZEB1, ZFAND2A, ZFP64, ZFYVE19, ZIK1, ZKSCAN3, ZNF114, ZNF142, ZNF202, ZNF215, ZNF266, ZNF277, ZNF280D, ZNF329, ZNF331, ZNF347, ZNF383, ZNF396, ZNF467, ZNF492, ZNF496, ZNF502, ZNF555, ZNF575, ZNF582, ZNF623, ZNF625, ZNF638, ZNF71, ZNF729, ZNF74, ZNF766, ZNF770, ZNF776, ZNF789, ZNF792, ZNF827, ZNF837, ZNG1A, ZPR1, ZSCAN2, ZXDC, ZYG11A, ZYX

Column: 12864_2014_6781_MOESM6_ESM.xlsx-Supplementary_Table4-Gene
Caption: Regions within 2 kb of the transcription start site (TSS) of the 1,**6**  Additional file 6: Comparison of the expression levels of transcription factors in fetal and adult livers. A table listing the comparison of gene expression levels of transcription factors which are bioinformatically predicted to influence genes that are differentially expressed between adult and fetal livers. (XLSX 11 KB)
Genes (6): GATA1, HNF1A, HNF4A, STAT5A, STAT5B, YY1
